Paper: PMC7131892 (part 173 of 222)
Gene lists read by software from the paper's tables and supplementary files (Rummagene). Names were converted to human gene symbols, whatever the organism studied; row order is not kept.

Column: NIHMS1554664-supplement-Sup_DataSet_6.xlsx-GO_Neuron_ADHD-Unnamed_26
Genes (202): ABCC4, ABHD17B, ACAT1, ACTN1, ACTR3, ACVR1, ADAM9, AKAP6, AKT2, ANK3, ANP32E, ANXA1, AP1S1, ARAP2, ARHGEF17, ARID5B, ARSB, ATP6V1B1, ATXN2, BACE1, BBS2, BCAR1, BCO1, BMP2K, BMP7, CASQ1, CATSPER1, CCNYL1, CD300LG, CD84, CEBPB, CHADL, CHRM3, CIB1, CITED2, CLASP1, CRIPT, CTTNBP2, CUL3, CXCR4, CYBA, DCHS1, DDB1, DDX17, DDX49, DDX5, DDX51, DLG1, DMRTA1, DNM1, DVL1, EED, EEF2K, EFNB3, EIF3E, EP300, ERRFI1, EVI5, F2, FBLN1, FGFR1, FGFR3, FOXF1, GABRA2, GALNT3, GALR2, GFI1, GPR17, GRB2, GTSE1, GUCA2B, HABP4, HACD3, HCLS1, HDAC5, HIPK2, HM13, HMGA2, HNRNPU, IFT54, IL2RA, ITGA4, ITGA8, JAG1, KCND3, KCNH2, KCNIP1, KCNJ5, KCNN3, KDELR1, KIF9, LAMA3, LOX, LRP2, LRPPRC, LVRN, LZTS3, MAGOHB, MAP4, MAPK1, MBD2, MBIP, MEN1, MFNG, MMRN2, MSH4, MYO1B, NAB2, NAV3, NCAN, NEDD4L, NEUROD4, NME5, NPEPPS, NR1D1, NR4A3, NRP1, NSD2, NTSR1, NUCKS1, NUP210, OAZ3, OPN1SW, OR5AP2, OTX2, PAK1, PAK1IP1, PANK2, PARK7, PCDHGA2, PCGF5, PHB1, PIH1D1, PLCD4, PLIN5, PLK4, PNPT1, PNRC1, POM121, PPARGC1A, PPIL1, PRPF31, PTH1R, PTPN11, QRSL1, RAB35, RABL2B, RASD1, RBX1, RFX4, RHOA, RHOBTB1, RILP, RIPK3, RNF152, RP9, RPGRIP1, RPS6KA2, RUVBL2, SATB2, SCN2A, SDC1, SEMA3A, SF3B2, SIX3, SLC12A7, SLC1A3, SMARCB1, SMARCD3, SNAP91, SORL1, SPRED2, SRC, SRD5A3, SRSF9, STAP1, STUB1, STX1B, TAF12, TBL2, TBX6, TCF7L2, TESC, THRAP3, TIFAB, TIMELESS, TIMM50, TIMP3, TLL1, TMEM165, TMIGD2, TP63, TP73, TRAPPC3, TUBD1, TUBE1, TWF2, UBE2D3, UGT2B7, VPS53, WDFY1, WNT2

Column: NIHMS1554664-supplement-Sup_DataSet_6.xlsx-GO_Neuron_ADHD-Unnamed_27
Genes (198): ACKR2, ACTB, ACTN1, ADGRB1, ADIPOQ, ADRA1A, AIPL1, AKAP6, AKT1, APOE, ARHGEF5, ARIH2, ARPC3, ASIC3, ASS1, ATF4, ATP1A1, BARHL1, BBC3, BIRC5, BMI1, C6, CA4, CARD11, CAV3, CBARP, CBLL1, CC2D2A, CDH23, CERT1, CHD8, CIT, COL5A3, COPE, CUL1, DAG1, DDX17, DGUOK, DHX32, DKK1, DNA2, DONSON, DPP9, DSG2, DYNC1I2, EFNA5, EFTUD2, ELAPOR1, ELOC, EPB42, ESRP2, FAT1, FBXO4, FBXW7, FERMT2, FGF20, FGFBP3, FGFR3, FOXC1, FOXC2, FSCN1, GATAD2B, GIT1, GNB5, GRID2, GRIN1, HAVCR2, HCN3, HDAC10, HEXB, HHEX, HMGCL, HOOK3, HTR1B, HTR2A, IGF2, IGFBP2, IL10, IL1R2, IPO4, IQGAP1, IRAK3, ITGA8, JADE2, KCNA6, KCNG2, KCNJ13, KIF1B, KLK5, LAMA1, LRP1, MADD, MCRS1, MDGA1, MME, MOB4, MST1, MYH9, MYO1C, MYO3B, MYO5C, NAA11, NAA50, NBN, NCOA6, NDN, NDRG1, NFKB1, NLE1, NRCAM, NUP93, OR8J1, PARK7, PAX4, PDE6C, PDGFB, PDGFRB, PEX26, PIBF1, PIEZO1, PIGL, PIGU, PIK3CB, PIK3R2, PKIB, PLCB3, POFUT3, POLR2D, PTGIR, PTK2B, PTK7, PTPN23, PTPRC, RAB10, RAB13, RAB7A, RASSF1, RBBP4, RBPMS, RGS2, RHOA, RILP, RIMS1, RIOK2, RNF4, RNF8, ROCK1, SCRIB, SEMA3A, SEMA3C, SERINC3, SERPINA4, SF1, SH3GL3, SHB, SIRT2, SIX4, SLC12A2, SLC1A3, SLC8B1, SLC9B1, SMARCD3, SNCA, SNRPF, SRSF9, STRA6, SYT1, TBC1D20, TBXT, TCF3, TIMELESS, TMED3, TMEM109, TMEM165, TNPO2, TRAF4, TRAK2, TRDMT1, TRERF1, TRIM22, TRIM59, TUBE1, TULP4, UBQLN1, UNG, USP4, VASH2, VCAN, VPS54, WASF1, WASHC2A, WDR33, WDR35, WIPF1, WNT5A, ZC3H10, ZFPM1, ZPR1

Column: NIHMS1554664-supplement-Sup_DataSet_6.xlsx-GO_Neuron_ADHD-Unnamed_28
Genes (197): ABL1, ACAP2, ACTN1, ACVR2B, ADCY3, ADD2, AMIGO1, ANK3, ANKS1B, AOPEP, AP1S1, ARG1, ARHGAP10, ARPC3, ASH1L, ATP6V0B, AURKA, B3GNT4, BACC1, BARX2, BAZ2A, BBC3, BFAR, BHMT, BPIFC, BRMS1L, BRPF1, CASP8, CAV1, CAV2, CCAR2, CDKN2A, CELF2, CEP57, CGNL1, CHMP2A, CHTOP, CLASP1, CLTC, CLU, CNMD, CNTNAP1, COL11A1, COL4A4, COL7A1, COMP, CSF1, CWC22, CWH43, CYBA, CYP1B1, DEAF1, DHX38, DNM2, DPH6, DRD1, DZIP1, EED, EEF1D, EFNB3, ERBIN, ERCC6, ERLEC1, ESR1, ETS2, EYA4, FAM20C, FBH1, FOXP1, GATA2, GFRA1, GOLGA2, GRIA4, GSK3A, GSTO1, GUCA1A, GUCY2D, GYS1, H3-3A, HNRNPC, HR, IFIH1, IGFBP5, IGSF9, IGSF9B, IL12RB2, IL1R1, INPP5K, INSIG1, IPO13, IRS1, ITPR2, KCNIP2, KCNJ8, KCNMB2, KIF16B, KIF2A, KLK6, KPNA5, L3MBTL3, LACRT, LIMS2, LRRTM3, MAP1B, MAP2K1, MAP2K7, MAPK1, MBD2, MBD3, MBOAT7, MCUR1, MDM2, MECOM, MEF2C, MEGF10, MEOX2, MOV10, MYC, MYO15A, MYO3A, NAA60, NDC1, NFATC4, NFKB1, NHERF2, NOS1, NRP2, NT5C1A, ODF2, OPRM1, OR5B3, OVGP1, PAPLN, PARP10, PAX2, PCGF3, PCM1, PER2, PFN1, PFN2, PIEZO1, PIK3CA, PIK3R2, PNPT1, POLG, POLR2D, PPP2R5C, PRKACA, PTBP2, PTGIS, PTPN14, RAB10, RAB5A, RAB7A, RAP1A, RGMA, RGS4, ROPN1B, RP1, RPL4, RSPO3, SALL1, SAV1, SIX4, SLC39A8, SLC9B2, SLIT3, SNAP29, SNCA, SPAG5, STX8, SYNE2, SYT1, TAF6, TAMM41, TAOK1, TBC1D22A, TBX20, THBS4, TIPARP, TNIP3, TOE1, TONSL, TPCN1, TRAF1, TRAF4, TSPAN17, TUBA3D, UBE2E1, UBE3A, USP18, UXS1, VPS51, VRK1, WNT5A, YWHAE, ZPR1

Column: NIHMS1554664-supplement-Sup_DataSet_6.xlsx-GO_Neuron_ADHD-Unnamed_29
Genes (192): ABCB1, ABHD12, ABLIM1, ABRA, ACAP1, ACTN2, ACTR3, AHR, AKAP6, APH1A, ARHGEF26, ARPC3, ATP6V0A4, BACE1, BBS4, BCAR1, BECN1, BMAL1, BMPR2, CACNA1I, CADPS2, CALB1, CAMSAP3, CARS1, CASQ2, CATSPER4, CAV1, CDC14A, CDC5L, CDK5, CDON, CEACAM6, CELF1, CHST12, CIB1, COL9A2, COLEC11, CTSH, CYFIP2, CYP1B1, CYP4V2, DAB2, DNM2, DPCD, DPPA3, EDEM2, EDN1, EGFR, EMC2, EPG5, ERBB3, ERCC8, EZH2, EZR, FBXW7, FERMT2, FGFR1, FOXP2, FUT2, FXYD5, FZD5, GDI2, GEMIN2, GGA1, GHR, GLRB, GLUL, GNAL, GPLD1, GPR107, GPR27, GRM1, H2AZ1, HAS2, HES1, HMGA2, HMGB1, HNMT, HPN, ID2, IFNA6, IGSF9B, IL10, IL1R1, IL33R, IL4, IL6R, IMPA1, IMPG2, IRF7, ITPR1, KAT5, KCNAB2, KCNIP1, KCNK17, KCNK2, KDM2B, KNL1, LETMD1, LIMS2, LOXL3, MALRD1, MAP2K7, MAPKBP1, MAPRE3, MATN2, METAP1, MMP9, MPV17, MRNIP, MVB12B, MYH8, MYO1C, MYOM1, NRXN1, NUP43, OPN3, OR10W1, PAK1, PARN, PCGF5, PCK1, PDE4D, PDE6A, PHB2, PHF21A, PICK1, PIK3CA, PLA2G3, POLR2D, POLR2K, PRDX6, PSENEN, PTN, PTPN1, PTPN3, PVR, R3HDML, RAP1A, RASA1, RGS14, RHOA, RNF32, RP1, RPS6KA5, SACK1D, SAR1A, SEC61B, SEMA3C, SH3GL2, SIN3A, SIRT2, SIRT5, SKI, SKIL, SLC39A5, SMAD3, SMURF2, SNCA, SNRPD1, SOX9, SPEG, SPO11, STK4, STX8, SUPV3L1, SYNE3, TAF1L, TBX20, TDRD5, TEK, TFPI2, TJP2, TNRC6C, TP63, TRAPPC2L, TREM1, TRIM28, TSG101, TUBA3D, TULP1, TYRO3, UBE2V1, USP13, USPL1, UTS2, VAMP8, WAPL, YKT6, YWHAH, ZNF326, ZP4

Column: NIHMS1554664-supplement-Sup_DataSet_6.xlsx-GO_Neuron_ADHD-Unnamed_30
Genes (182): ABL1, ABRAXAS1, ACTR3, ACVR1, ADAMTS1, ADAR, AEBP1, ALDH1B1, ARHGEF7, ATG14, ATG5, ATP13A2, B4GALT2, BECN1, BHLHE40, BIRC7, CAPZB, CASP8, CATSPER2, CAV1, CAV2, CBL, CBY1, CCR5, CHMP1A, CHRNA10, COL16A1, CPNE3, CPSF3, CREB1, CROCC, CRYBB3, CSNK2A2, CTR9, CXCL12, DAB2, DCLK1, DDX5, DNM2, DPYSL3, DRC4, DRD2, EDN1, ELN, ENY2, EOMES, EPB41L5, EPS15L1, ERAP1, F2, FANCD2, FAT2, FERMT1, FERMT2, FKBP1B, FKBP8, FKRP, FXYD3, FZD6, GALNT11, GAS6, GATA3, GDPD1, GNAI2, GPX1, GRIA1, H3-4, HERPUD1, HEXB, HEY2, HIPK2, HOOK2, HPN, HSP90AA1, IL18R1, IPO13, IRAG2, ITCH, IWS1, KCNA1, KCNAB2, KCNJ8, KCNK4, KCNMA1, KDR, LETM1, LHX5, LLGL2, LRIG2, LRP8, LSM6, MAGI1, MAP2, MAP2K2, MAP3K3, MAPK3, MARK2, MAS1, MEF2C, MET, METTL8, MYBPH, MYSM1, NAA20, NDST4, NEDD4L, NOP2, NRP2, NUP210L, OPRK1, OR5M3, PACSIN2, PAX2, PCGF3, PCYT1A, PDE6B, PDGFD, PEPD, PICALM, PIK3CB, PIN1, PLA2G10, POLR2E, PPM1B, PPP1CA, PRPF4, PTBP2, PTK2B, PTK7, PTPN1, PVR, RANBP2, RAP1A, RARS1, RASGRF1, RASIP1, RGS10, RHOQ, RIF1, SALL1, SAR1A, SCN8A, SEC23IP, SELENOK, SFPQ, SFTPA1, SGK2, SHISA2, SIN3A, SIRT2, SIX4, SLC9A1, SLC9A3, SMARCE1, SNF8, SOS1, SRC, SRRM2, STAG3, TAB1, TAB2, TDRD5, TFB2M, THBS1, THPO, TIGAR, TIPIN, TMBIM6, TP53, TRAPPC9, TRIM37, TRIM9, TRPM4, TTLL4, VTI1A, WAC, WDR24, WIPF3, WRAP53, ZFPM2, ZNHIT6, ZPR1

Column: NIHMS1554664-supplement-Sup_DataSet_6.xlsx-GO_Neuron_ADHD-Unnamed_31
Genes (178): ACTA2, ADA2, ADAMTS2, AKAP8, AKT1, ALPK1, ALX4, AMH, ANAPC4, APOB, APPL2, ASPM, ASPNAT, ATF7IP, ATP13A2, ATP13A3, AURKA, AVP, AZIN1, B4GALT6, BASP1, CACNA1A, CACNA1D, CADPS2, CCDC40, CD200, CDC14B, CDC40, CDC5L, CDH8, CFAP20, CHMP2A, CHST4, CHTF18, CHTOP, CLASP1, CLOCK, CNOT7, COPZ1, CPEB4, CROCC, CRYBB1, CTR9, CXCL12, CYBA, DDX39A, DNM2, DRD3, DYRK2, EDN1, EED, ELP3, EMP2, EPHA4, EPHB2, ERAP2, EYA2, EZH1, FABP3, FARSB, FERMT2, FGF12, FGF9, FOS, FOXO3, FZD2, FZD5, GNAT2, GRB10, HACD3, HEY1, HNRNPA2B1, HNRNPK, HSP90AA1, HSPA8, HTR6, ID2, IL23R, ITCH, KALRN, KCND2, KCNMB4, KDM6B, KIF14, KMT5B, LAMTOR5, LMTK2, LRIT3, LRP4, MAPK1, MAPK3, MET, METTL3, MTHFS, MYH11, MYO3A, NCKAP1L, NCOA3, NEBL, NEDD4, NEDD4L, NFATC4, NFKBIA, NGFR, NIN, NT5C3A, NUP98, OGN, OR5J2, P4HA1, PAEP, PARK7, PIK3CB, PKD2L1, PLD1, PLXNA2, PMAIP1, POFUT2, POLR3K, PPARGC1A, PPP1R3B, PRKCE, PROX1, PSENEN, PTEN, PTPN5, PTPRH, PUM2, RAB3GAP1, RAB3GAP2, RABL2B, RAI1, RDH13, RIMS4, RIOK2, RNF168, ROR2, RPGRIP1, RUVBL1, SDF2L1, SEC24C, SETD1A, SIPA1L1, SIRT2, SLC9A1, SLC9B2, SMARCC1, SNCA, SORD, SPAG16, SPAG5, SPP2, SPTBN1, SRC, STAT1, STING1, STK4, STX17, SUMO1, TACR1, TARBP2, TBC1D22B, TBL2, TEKT1, TERT, TGFB3, TGS1, TNFAIP1, TOM1, TOPBP1, TP53, TP73, TRAP1, TUT7, VEGFA, VIL1, VPS28, WFIKKN1

Column: NIHMS1554664-supplement-Sup_DataSet_6.xlsx-GO_Neuron_ADHD-Unnamed_32
Genes (175): ACOT7, ACTN2, ADNP, AGO2, AMD1, APOD, ARHGEF10L, ASIC2, ASPN, ATP2B4, AURKA, AVP, AXIN1, BET1L, BTBD3, CAMK2A, CBL, CDHR5, CDK1, CELF1, CHL1, CHMP1A, CHRNB2, CLASP1, CLK2, CLU, COL10A1, CREB1, CSE1L, CSNK1D, CSNK2A2, CST9L, CTNNAL1, CUL1, CYBA, CYFIP2, DAG1, DERL2, DMAP1, DNAJC5, DPEP2, E2F7, E2F8, EBNA1BP2, EFNA4, EFNB2, EN2, EPB41L3, ERBB4, FGFR1, FOXN3, FZD4, GAK, GALNT13, GRM1, H1-8, HACD3, HBEGF, HCN2, HIF1A, HNRNPH3, HOMER1, HOXA5, HRC, HVCN1, HYAL2, ID1, ID4, IDE, IL31RA, IMPA2, ING2, ITGA2, ITGA4, ITPR2, JUN, KANK1, KCNA6, KCNMB2, KCNMB4, KIAA0586, KMT2D, LARGE1, LRRC52, LSM14A, MAP3K13, MAP3K7, MAPKAPK5, MICALL2, MLC1, MYBPC3, MYCN, MYH7B, MYL2, MYO9B, NCOA2, NDC80, NDE1, NID2, NMNAT3, NMT1, NOA1, NPHP3, NRP2, NTN1, NUP98, NVL, OR5AN1, PDE2A, PDGFRA, PICK1, PKD2, PKD2L1, PLA2R1, PLCG1, PLRG1, POLR2F, POPDC1, PPL, PRDM4, PRKACA, PRKD2, PROX1, PRRX1, PTGDR2, PTPN12, PTPN6, PTPRC, RAB14, RAB3GAP2, RABL2B, RALY, RC3H2, RGS4, RHO, RIPK2, RNF125, RPS26, RUVBL1, SAP130, SCN2A, SETD1A, SHH, SKP2, SLC7A7, SMARCD2, SMARCD3, SNCAIP, SOD1, SRPK2, STYK1, TBC1D1, TBXT, TEK, TIMP3, TIPIN, TKFC, TMBIM6, TMEM33, TMOD2, TNR, TP73, TRIM46, TTLL7, TUBA1A, TXNDC9, U2AF1L4, USP22, VDAC2, VEGFA, WNT2, WRAP53, XCL1, XRCC5, YTHDC1

Column: NIHMS1554664-supplement-Sup_DataSet_6.xlsx-GO_Neuron_ADHD-Unnamed_33
Genes (177): ABCB1, ACTB, ACVR2A, ADCY8, ALDH1A1, AMPH, AP2A2, ARF6, ARRB1, ASIC2, ASNSD1, ATP5IF1, ATXN1, BMP4, BOLL, BTBD1, CACNA1I, CAV3, CBLB, CCDC102A, CCZ1, CDC14B, CDC42, CDH20, CDH3, CDK5, CENPW, CHN1, CHRNA1, CIRSR, CIT, CLASP1, CLPX, CNR1, CNTN2, COL1A1, COL21A1, CRISP1, CSF3R, CSNK2A1, CST3, CUL1, CX3CR1, CYP39A1, EDN1, EFNA4-EFNA3, EGFR, EMX1, EPHA7, EPHX2, EPM2AIP1, EZH2, FANCC, FERMT1, FGF1, FGFR2, FOXC1, FZD2, GABRB1, GAS6, GSK3B, GTF3C3, GTF3C4, HACD3, HAS2, HBEGF, HCFC2, HIF1A, HIP1R, HOXA5, HOXB8, IFT52, IL10, IL19, IMPA1, KCNC1, KCNJ3, KCNQ1, LEO1, LRRK2, LSM4, LTBP4, MACO1, MAGI3, MAPK14, MAPKAP1, MAS1, MCRIP2, MDM2, MEF2C, METAP1D, MOCS3, MUS81, MYH11, MYH2, MYO9A, NAA38, NAF1, NCKAP1, NDST2, NFATC4, NFKB1, NHSL1, NLE1, NLRX1, NOA1, NR4A3, NUAK1, NUP35, OR14C36, OXT, P2RX5, P2RX7, PDS5B, PEBP1, PIGZ, PLS1, PML, PNPLA2, PPARD, PRDX6, PRG3, PRPF8, PSPC1, RAB10, RAB27A, RABGGTA, RARB, RASAL2, RBFOX2, RC3H2, RCC1, RCVRN, REXO2, RIOK3, RNASEL, RPS6KB1, RTN2, SCAI, SCAP, SCN2A, SHH, SIN3A, SLC39A1, SNPH, SNRPD3, SORT1, SOX4, SPAG4, SPIDR, SPINT1, SRC, SRF, SRRT, STK3, SUN2, TAB2, TACR3, TBC1D32, TCF21, TGFB1, TM9SF4, TNNI1, TNS1, TRAK2, TRPM5, TSC2, UGP2, UGT2B11, UPB1, VPS33A, VTI1A, WFS1, WNT5A, XRCC5, ZFPM1, ZNF473

Column: NIHMS1554664-supplement-Sup_DataSet_6.xlsx-GO_Neuron_ADHD-Unnamed_34
Genes (171): ACOD1, ACTA2, ACTL6B, ACTN2, ACVR1C, AGO3, AP2A1, AP3D1, APOBEC3H, AREG, ARHGAP1, ARPC1B, ATG5, ATP6V1E1, ATP8B1, ATXN1, BLM, BMP4, BNIP1, CADM4, CAPZA2, CAV1, CCNK, CD207, CDK5, CEP76, CHMP2B, CHRDL2, CLP1, COL5A1, CRY2, CST4, CTSZ, CTTN, CYP26C1, DEFB126, DENND1A, DLG1, DUSP12, EEF2K, ELMO2, EPB41L2, ERBB3, ESS2, EVI5, EXOSC8, FANCC, FGF9, FLNC, FOXC1, FOXP1, FUS, FZD3, GAB1, GFRA2, GLUL, GMPPB, GOLGA2, GRID2, GUCA1C, H3-5, HAT1, HAX1, HCN1, HMGA2, HOOK1, HTR4, HTR5A, IGF1R, IGF2, INPP5E, IPO4, ITGB2, KHDRBS3, KMT2B, LHX4, LIPG, LRIG2, LSM1, LVRN, LYN, MACROH2A1, MAP1A, MAPK11, MAPK3, MARK3, MCL1, MEF2C, MIER2, MORF4L1, MTIF2, MTRR, MYBPC3, MYH9, MYO1G, NCF1, NDNF, NELFA, NKX2-1, OPA3, OPRD1, OR6B3, OTX2, P3H2, PAK1, PDE6G, PDGFD, PDGFRB, PEX16, PEX7, PGK2, PHLPP1, PIAS2, PICALM, PIGT, PIP5K1C, PITX1, PLCB1, PLD2, POM121, PPL, PRKACA, PRKD1, PTK2B, PTPRC, PUM2, RAB10, RAC1, RAD18, RCVRN, RIMS4, RPS28, SATB2, SCARB2, SETD3, SFRP1, SIGLEC11, SINHCAF, SKOR1, SLC12A3, SLC31A1, SLC8A3, SNCA, SNRPE, SORBS3, SORT1, SPA17, ST3GAL3, STAM, STX4, TEFM, TERF1, TFAP2A, TFAP2C, TGFB3, TRIM28, TTLL8, TUBE1, UCHL1, UIMC1, UNC119, UNKL, VEGFA, VPS9D1, VSX1, VTN, ZAP70, ZBTB16, ZC3H8, ZDHHC3, ZFHX3

Column: NIHMS1554664-supplement-Sup_DataSet_6.xlsx-GO_Neuron_ADHD-Unnamed_35
Genes (167): ADAMTS1, ADCY9, AGO2, AGRN, ANKRD28, AP2A1, APOB, ARHGAP15, ARL4C, ATF4, ATG4C, ATP13A2, ATP2B1, ATP2B4, AURKA, AXIN1, BGLAP, C1QL1, CACNA1A, CALCA, CALU, CASP8, CD34, CDH23, CEP192, CHD4, CHRNB2, COL11A1, COPS5, CPEB4, CSE1L, CSNK1D, CTNNAL1, DAB2IP, DDX5, DKK4, DNAJC5, DNMT3B, DPP7, EAF1, EDN1, EEA1, ELP3, EPB41L3, EPB41L5, EPHB2, FRS2, FUT5, FZD3, GJA1, GNG2, GOT2, GSTP1, GTF2F2, GTSE1, HDAC2, HDAC7, HSF4, HTR3A, HTRA1, IFIT5, IL20RB, IQCF1, IQSEC3, IRF3, ITGA8, JSRP1, KASH5, KCNC2, KCNH2, KCNQ2, KDM4A, KIDINS220, LAMB4, LDB1, LIPT1, LRP2, LRP6, LRRK2, LZTFL1, MAP2K7, MAPK3, MAPRE3, MCRS1, MET, MEX3B, MGAT5B, MPV17, MTIF2, MTMR2, MTOR, MUL1, MYO7A, NCOR1, NEK7, NEUROG3, NKX2-1, NR1H2, NTN1, NTRK3, NUMBL, NUP210, OARD1, OPN4, OPRD1, OR10Q1, P2RY6, PAX2, PAX8, PHB2, PHLPP1, PIK3R3, PIM1, PITPNM2, POLR2L, PRMT7, PTBP2, PTN, PTPRC, PTPRN2, RAE1, RASGRP2, RC3H2, REST, REXO2, RFX3, RGS4, RIPK2, ROPN1, S100A8, SAMHD1, SEPHS1, SGIP1, SIRT3, SLC39A4, SLF1, SNCA, SNTA1, SPCS1, SPINT2, STAT1, SYNJ1, SYT17, TBR1, TBX3, TCF15, TCIRG1, TECTA, TFIP11, TGFB3, TIMELESS, TPCN1, TRIP13, TRMT10C, TRPC3, TUBA1B, TUBGCP3, UNC119, VAV3, VPS36, WDR77, WFDC2, WFIKKN1, YWHAZ, ZNF136, ZNHIT1, ZW10

Column: NIHMS1554664-supplement-Sup_DataSet_6.xlsx-GO_Neuron_ADHD-Unnamed_36
Genes (161): ABHD17A, ABHD17B, ACTN2, AKAP6, ARFGEF2, ART1, ASIC2, ATXN3, AURKA, BACH2, BCL2, BCO2, BDNF, BGLAP, BIN1, BLOC1S6, C2CD5, CACNG4, CALCA, CALM1, CAMKMT, CATSPER4, CCDC42, CCR2, CCT2, CCT7, CD84, CDHR2, CHRM1, CISD2, CLDN18, CLOCK, CMKLR1, CNGB3, CNR1, COBLL1, CRTAM, CSGALNACT2, CST3, DAB2IP, DDX27, DDX46, DGKI, DLG1, DNAJB1, DUSP12, DYNC1LI2, EEF2, EFHC1, EGR1, EMILIN2, ERBB2, ESR1, FAP, FGF10, FGFRL1, GATA4, GCNT2, GNA15, GNAO1, GNB5, GRM2, GSK3B, HAAO, HMGN2, HRH3, HSBP1L1, ID1, IFT122, IKBKB, IL6R, INPP5F, IPO13, KDR, KIF3B, LAMB1, LAMP3, LFNG, MAP2K1, MAP2K2, MAPT, MDFIC, MECOM, MEF2C, MGP, MGRN1, MMP3, MOCS1, MST1, MYO1F, NALCN, NCKAP1, NDE1, NELFB, NFE2L2, NMD3, NSFL1C, NUBP1, NUMBL, OPRL1, OR5AK2, PCMT1, PITPNM1, PKD2, PKM, PKP2, PLCE1, POLR2A, POLR2C, PPM1B, PRKCD, PRKCQ, PRKRA, PSMC5, PTEN, RAC1, RBBP5, RBM17, RERE, RGS11, RIF1, RIPK2, RNF4, RORC, RP1, RPS3, RTN4, SCN1A, SEPHS1, SERGEF, SHANK1, SIRT4, SIX2, SLC35B4, SLC39A8, SLURP1, SNF8, SNU13, SOX4, SPINK2, SPINT3, SRF, STAT1, STK17B, STK3, TACR1, TBX2, TBX5, TGFB1, TMED2, TPX2, TRIB1, TRIM28, TUBGCP3, TUFM, UBA3, VAMP8, VAV3, WDFY1, XPNPEP3, YIPF2

Column: NIHMS1554664-supplement-Sup_DataSet_6.xlsx-GO_Neuron_ADHD-Unnamed_37
Genes (156): ADAR, ADH5, ADORA2A, AHCY, ANK2, APOH, ASB1, ATCAY, ATF4, ATF6, ATG4D, ATG5, AURKA, C1QTNF6, CACNA1D, CACTIN, CATSPERD, CBFB, CCNK, CCNT2, CCP110, CDX1, CHRNA5, CHRNB1, CNOT10, COL12A1, CPNE3, CRY2, CXCR4, CYTL1, DENND1A, DLG1, DPP4, DRD2, DSCC1, DYNLL1, ELMO2, EPHA5, EPPIN, ESRP2, FGFR2, GAMT, GDPGP1, GLI3, GM2A, GNAO1, GNAS, GPLD1, GREM1, GRIN1, H3C14, HIVEP3, HOXD10, HOXD8, HRC, HSP90AB1, IL17RA, INHBA, INS, IQGAP1, ITGA8, KCNC2, KCNMB3, KIAA0319, KIF2A, KMT2A, LLGL1, LPAR2, LRP11, LXN, MAP3K4, MAPK3, MAPK8, MDFIC, METAP2, MPV17L, MT3, MTA2, MYO1G, MYOM3, NAA35, NAPA, NAPRT, NCK1, NDST1, NECTIN1, NHP2, NOS3, NPY1R, NPY5R, NR1D1, NRXN2, NTSR1, NUDT7, NUP37, OPRD1, OR5M8, PHF5A, PIP4K2A, PITPNM1, PIWIL1, PIWIL2, PPP3R1, PRKCZ, PRKG1, PTK2B, PTK7, PUS7, PXDN, RAC1, RAP1GAP, RGR, RNF26, ROCK2, RREB1, SACK1D, SEPTIN7, SHMT2, SIN3A, SLC12A1, SLC39A5, SLC6A2, SLF1, SMARCA2, SNX13, SORL1, SP3, SRPK2, SSH1, STAMBP, STMN1, STRADB, SULT1B1, SUPT5H, TBC1D24, TBX3, TDRD5, TGFB1, TICAM1, TLE5, TMEM14B, TMOD3, TNRC6A, TNS1, TRIB2, TTC21A, TUBA3D, TULP2, UBA5, USP8, VEGFA, VRK3, WDR33, WNT1, WNT6, YEATS4

Column: NIHMS1554664-supplement-Sup_DataSet_6.xlsx-GO_Neuron_ADHD-Unnamed_38
Genes (153): ABL1, ACTR2, AP3D1, APOC2, ARB2A, ARF4, ARHGAP10, ARHGEF1, ATF2, ATP13A2, ATP2B4, ATP6V1G1, ATP8B3, BASP1, BSN, CACNA1A, CASP8, CASQ2, CATSPER1, CCND3, CCT7, CDADC1, CDC42EP1, CDC5L, CEP41, CGN, CHRD, CHRNB1, CLTA, CMA1, COL5A1, COL9A1, CPNE3, CRK, CSF3, CUX2, DDX28, DEFB114, DGCR8, DMRTA2, DNAJA1, DNM1L, DPP3, DTD1, EGFR, ELOVL4, EPHA7, ESR1, FAP, FGFR1, GAA, GALNT1, GART, GATA2, GDF5, GIGYF2, GIPC1, GK5, GLRA1, GNAS, GPAA1, GPR176, GPR35, GRB7, GSK3A, HAUS4, HDAC5, HEY2, HLTF, HMGN1, HOXD10, IFT80, ITGA2, KATNAL1, KCNA1, KCND3, KIFAP3, LDB1, MAEA, MAPRE3, MAPT, METAP2, MLH1, MPL, MYBPC2, MYC, MYO3B, NEDD4, NKX2-2, NMT2, NOCT, NOP53, NPAT, NPHS2, OLFM2, OR8H1, OXT, PAK1, PARM1, PCDHB2, PDPK1, PEX16, PHF19, PIGC, PIN1, PINK1, PIWIL2, PLD1, POFUT3, POMT1, PRKD2, PYGO2, RAB3A, RAN, RHOA, RNF43, RPL26, SAP18, SENP1, SFRP1, SFTPD, SH3BP1, SIN3A, SIX3, SLC17A7, SLC34A1, SNW1, SNX10, SORT1, SPTBN5, SRC, STX8, SYNCRIP, SYT1, TACR3, TAF5L, TCF7, TENT5C, TOP2A, TSHZ3, TUBA4A, TUBB2B, TUT7, TWIST1, UBQLN1, UFD1, USP14, VAC14, VPS28, WBP11, WNT1, WNT2, WNT5A

Column: NIHMS1554664-supplement-Sup_DataSet_6.xlsx-GO_Neuron_ADHD-Unnamed_39
Genes (153): ABHD17C, ABL1, ACAP1, ACVR1, ADCY10, ADD1, ADH7, AGO1, AKAP6, ANP32D, APOE, APP, ARMC7, ARPP19, ATP1A3, ATP6V0E1, ATXN2, BBS1, BMP4, CACNA1B, CAV1, CCR7, CCR8, CDH9, CHD4, CLSPN, COL4A2, CPB2, CRX, CSE1L, CTR9, DCLK2, DERL1, DLG1, DLG4, DLL3, DNM1L, DNM2, DOCK3, DRD3, EDN1, EGFR, EGR1, EIF2B3, EIF4A3, EPB41L5, EPC2, EPHA1, ESRP1, FOXP2, GFRAL, GNA11, GNAQ, GNB5, GRIK5, HABP4, HAUS4, HDAC5, HIP1, HK2, HLCS, HNRNPR, HYAL2, ICA1L, IFNG, IMPG1, KANSL1, KCNA1, KCNA10, KCNG2, KIF20B, KL, LZTS3, MAP2K1, MAST1, MAST2, MDM2, MIDEAS, MIER1, MLYCD, MPST, MTMR2, MTNR1A, MUL1, MYH15, MYH9, NABP2, NDNF, NFE2L2, NFIA, NID1, NIPAL1, NMT1, NPAS1, NPLOC4, NRP1, NSFL1C, NSUN5, NUFIP1, OR10H2, OR8K5, PKD2, PKDREJ, PLD6, PNN, POLR3C, PPARG, PPP1R1B, PRKACA, PRKCQ, PRKCSH, PRKRA, PRSS12, PTAFR, PTPRS, PTPRZ1, RAB11A, RAB27A, RAC1, REST, RFTN1, RNF126, S100A9, SCARB2, SETD2, SLC32A1, SMAP2, SNAI1, SPAG5, SULF1, SULT1B1, TBXAS1, TCAP, TGFB2, TGFB3, TNKS, TNKS2, TNS1, TOP1MT, TP63, TPCN1, TTC7A, TULP1, U2AF1, UGT1A8, URB2, USP10, UVRAG, VAV1, VPS28, WDR33, WFDC1, WNT3

Column: NIHMS1554664-supplement-Sup_DataSet_6.xlsx-GO_Neuron_ADHD-Unnamed_40
Genes (150): ABL1, ABL2, ACVR1, ADAM30, ADARB1, AKT1, AMIGO1, ANK3, APLP2, APOE, APPL1, BBS4, BCCIP, CAMSAP3, CATSPER4, CAV1, CBFB, CBX8, CCR3, CD36, CDC42, CDC45, CDC7, CDH9, CDK5, CDS1, CELF4, CEMIP, CHD4, CHRM1, CHRM3, CHRNA1, CRIM1, CRNKL1, CSNK1D, DAPL1, DLG4, EFHC1, EGLN1, ELOVL3, FCGR2A, FERMT1, FGF20, GIGYF2, GK2, GLI2, GLI3, GMPS, GNA11, GNAI2, GRB10, GUCA1B, GUCY1B1, HDAC1, HDAC4, HIP1R, HMGN1, HNRNPU, HTR1A, ICE1, INSIG2, ITGA2, KAT7, KCNA1, KMT2D, LAMA4, LGALS1, LIN28A, LLGL2, LONP1, MAP3K20, MAPK1, MAPK15, MAPKAPK5, MED1, MMP24, MUC13, MYO10, NCOA1, NEUROG1, NLK, NMT1, OR5T3, OR8H3, P2RX7, P2RY1, PCDHB3, PCSK5, PDGFD, PEMT, PENK, PER2, PFN2, PHACTR3, PLEKHF1, POLR2I, POU6F2, PPP1R15A, PRDM16, PRKCE, PRPF4, PTPRC, RAB27A, RAPGEF2, REM1, RITA1, RNF2, RP1, RPH3A, RPL35, RYR3, SAG, SCN1B, SDCBP, SENP1, SIGIRR, SLC39A1, SLC46A1, SMC1B, SMO, SOCS3, SORBS3, SORL1, SORT1, SOX9, SSH1, SYNM, SYT10, TACC1, TCF21, TFPI2, THBS1, TIMELESS, TMEM107, TMOD2, TRIM71, TRPC6, TRPC7, TSG101, TUBGCP6, TWIST1, UCHL1, UGT1A7, VPS33A, VPS35L, WFIKKN1, WNT11, WNT6, YRDC, ZC3H12A

Column: NIHMS1554664-supplement-Sup_DataSet_6.xlsx-GO_Neuron_ADHD-Unnamed_41
Genes (148): ACTR2, AKAP6, APP, ATAD3A, ATP6V1A, ATP8A2, AURKA, BIRC7, BRCA2, BUD13, CACNB2, CATSPERZ, CAV3, CCDC63, CCR4, CCT7, CDC14A, CDH23, CDK5, CIART, CLASP1, CLEC18B, CNGB1, CNOT9, COL7A1, CSNK1G2, DBNL, DHX35, DHX38, DNM1L, DNM2, DPM2, DRD1, DRD4, ELOA2, EPB41L1, EPHB1, ESR1, FGF10, FGFR3, FOXF1, FUS, GALNT2, GATA4, GDF3, GRM6, HOXD10, HTR1B, IFIT1, IL2RA, ITGA1, ITGB5, KCNC2, KCNIP1, KCNN3, KDM5B, KLHL22, KRT17, KRT8, KTN1, LHX2, LRP8, LSM14A, MACROD1, MAPK8, MARCHF9, MT3, MYCN, MYO10, NCOA1, NDRG1, NKX3-1, NOD1, NR2E1, NRP1, NTRK3, OR10H5, OR8H2, P2RX7, P2RY1, PAK4, PAX8, PCARE, PCDHB5, PDE6C, PEBP1, PGF, PHACTR3, PHAX, PICALM, PICK1, PKD2L1, PRIM1, PRKAA1, PRKACA, PRKD1, PRKD2, PTGIS, PTK2B, RAD18, RB1, RBX1, RDX, REM1, RHO, RHOA, RIMKLB, RIOK1, RPL23, RPS6, S1PR1, SERPINE1, SETDB1, SFPQ, SFRP4, SIRT1, SLC18A2, SLC35B1, SNCA, SNX16, SNX27, SPAG6, SRC, STAT1, STX2, STXBP2, SUDS3, SULT1A1, TAF6L, TGFB1, THUMPD3, TIMP3, TRAF4, TRIM71, TRIM8, TTN, TUBD1, TULP1, TWSG1, TXN2, UFD1, UNC13A, USP14, WDR33, WFIKKN1, WNT5A, WNT7B, XXYLT1

Column: NIHMS1554664-supplement-Sup_DataSet_6.xlsx-GO_Neuron_ADHD-Unnamed_42
Genes (148): ACKR4, AKT1, AMPD3, APOE, APTX, ASAP3, ASIC2, ATG13, ATP1B1, ATP1B3, B3GNT4, BARHL2, BCL2L1, BMAL1, BRD1, C5, CCDC66, CCZ1B, CECR2, CERS1, CFAP20, CHRNA3, CHRNA9, CISH, CNTF, CRYBA1, CSF3, DAG1, DLL4, DYNC1I2, EFEMP1, EIF2B3, EPB41L4A, EPB41L5, EPHB2, EPPIN-WFDC6, EPS15L1, ERP29, FASTKD5, FAT1, FBXO7, FCGR2B, FGF21, FGFR4, FXYD5, GAD2, GLI3, GNAI2, GOLGA2, GPD1L, GPR37L1, GRK7, GUCA1B, HACD3, HDAC4, HLTF, HNRNPC, HSP90AB1, HTR6, IFNLR1, IFT20, IFT52, IFT80, INS, IQCF1, KANSL2, KCNK4, KIF22, KLC3, KLHL40, KMT2B, KRT15, LIF, MACROH2A2, MAPKAPK5, MBTPS1, MDM2, METAP1, MMP13, MPPE1, MYL3, NINL, NOL3, NOLC1, NPAS2, NR5A2, NTRK3, NUCB1, NVL, OLFM1, OR5AS1, P2RY6, PAPSS2, PCBP2, PCDHB6, PCDHB7, PCK1, PDE4C, PDGFB, PDGFRA, PDIA2, PIAS2, PIGT, PIK3R1, PPM1B, PTPN4, PTPRC, PTPRH, PUM1, RAPGEF1, RASSF2, RIGI, SDC4, SETD1A, SIPA1L3, SIRT4, SIX3, SLC39A4, SLC9A1, SMAD6, SNAPIN, SNRNP70, SNRPD2, SPART, SRRT, STAC3, STAT3, STRN4, STX3, SULT1A2, SUPT4H1, SYT17, TAL1, TCF12, TCF21, TEAD2, TEK, TRIM28, TRIM62, TRPC6, TRPV3, TTLL6, VEGFA, WIPI1, WT1, YARS1, ZCRB1, ZNF568

Column: NIHMS1554664-supplement-Sup_DataSet_6.xlsx-GO_Neuron_ADHD-Unnamed_43
Genes (145): ACTC1, ACTG2, ADCY10, ADCY3, ADCY5, AGO4, AGTPBP1, AKR1B10, AMBP, AP3M2, APOH, ARHGAP28, ARHGEF10L, ARIH1, ARPC1B, ARRB1, ATP2A1, AXIN1, BCL2, BCL6, BDNF, BHLHE40, C1QBP, CASQ1, CAV3, CAVIN3, CBX5, CCNK, CD36, CDC25B, CDC42, CEBPA, CELSR1, CEP164, CHADL, CHRM1, CLDND1, CPNE3, CRPPA, CTPS1, DDR2, DNM1L, DOCK8, EGFR, EGR1, EMILIN1, ERCC6, EXOC4, FGF8, FKBP1A, FN1, FSD1, FUT2, GABRP, GFRAL, GJA1, GNAT1, GNGT2, GPATCH3, GPR156, GRB14, GRM6, GSK3A, HES5, HP1BP3, IHO1, INPP5E, ITGA4, KCNA6, KMT2A, LETM1, LMX1A, LNX1, LRP6, LTBP4, LYST, MAEA, MAP2, MAPK1, MAPK15, MAPT, MEF2A, MEF2C, MNX1, MTTP, NAA30, NAF1, NDC80, NFATC3, NRP2, NT5E, OR6B2, OTOF, PAICS, PAK1, PARP10, PCDHB15, PCDHB7, PEBP1, PGAP1, PGF, PITX1, PKP1, PLEKHJ1, POFUT1, POLG2, POLR2E, POMGNT2, PPEF2, PRKACA, PXDN, RAB18, RAF1, RANGRF, RAPGEF1, RBBP4, RGS8, RGS9, RNASEL, RPS24, RPS6KB1, S1PR1, SETX, SF3A2, SLC35B3, SLC39A5, SLC6A2, SLC8A3, SMO, SNRPB, SPECC1L, SS18, STRA6, STX17, TBX3, TMEM108, TMOD2, TRIM28, TRIM50, TRIM8, UBE2K, UNC45A, VRK1, WNT5A, ZNF593

Column: NIHMS1554664-supplement-Sup_DataSet_6.xlsx-GO_Neuron_ADHD-Unnamed_44
Genes (143): ABL1, ACTL6A, ANP32E, ARHGEF2, ARIH2, ATG13, ATP13A2, BIRC5, BOK, BRAF, BTBD18, CARNS1, CATSPER3, CAV1, CCNK, CD34, CD40, CDC14B, CDC42, CDC42EP1, CHRM3, CHRND, CLIP2, CNGB1, COL20A1, COL2A1, CPLANE1, CREB1, CREBL2, CTTN, DDX18, DHX58, DVL1, EFL1, EFNA3, EGFR, EMC3, EPB41L4A, EPHB2, ESCO1, FCGR1A, FGFBP1, FPGT, GAS6, GATA3, GCG, GDF11, GFRA3, GLI2, GMIP, GNA13, GNGT1, GRK7, HAX1, HCN3, HDAC1, HDAC11, HIRA, HOXD13, IDH1, IFT54, IL17REL, IL6ST, ITGB5, KANK1, KCND2, KCNMA1, KIF22, KRT18, LDB1, LMOD1, LRP2, MAPRE1, MAX, MB, MBNL2, MIB1, MICALL1, MST1R, MTOR, MUL1, MYO15A, NHERF1, NSFL1C, NUDT1, OPRK1, OR11H4, OR5P3, PCDHB15, PITX3, POFUT2, PPP1CA, PRG4, PRKACA, PRKCE, PTPN9, PYCARD, RAB11A, RAB3GAP1, RAN, RANBP2, RASAL2, REEP6, RIC8A, ROCK2, RRH, RTF1, SACK1D, SCARB2, SCN5A, SEPTIN3, SHC3, SHROOM1, SIRT1, SMAD4, SOS1, SOX10, SPOCK2, SRC, SRRM2, SULT1C4, TGFB3, TMBIM4, TOLLIP, TOPAZ1, TOR1AIP1, TRIOBP, TRMO, TRPC3, TUBG1, TUT4, TXK, UBE2D1, UFD1, UNC119, UQCRQ, VPS54, WDR45B, WNT1, WNT5A, WNT8B, YJU2, ZFHX3

Column: NIHMS1554664-supplement-Sup_DataSet_6.xlsx-GO_Neuron_ADHD-Unnamed_45
Genes (135): ACTB, ADD1, ADNP, AGAP3, ANP32B, ARHGEF7, ASIC1, ATF4, ATP2B1, ATP6V1B1, ATP8B1, AXIN1, BMP4, CACNA1D, CACTIN, CALB1, CAMK2D, CARD16, CCN1, CDC50B, CDH6, CEP72, CEP76, CHFR, CHMP7, CIZ1, CLTC, DMRTA2, DNM1, DNM2, DNMT3B, DOCK1, DOCK7, DRD2, EFCAB7, EPHA5, ESRRB, EXTL2, FAT1, FCGR2B, FETUB, FGF4, FGF8, FGFBP2, FUT6, GAPDH, GATA3, GNAT1, GRIN1, GTPBP1, HIF1A, HTR1A, HYAL4, IFIT1, IFT172, IGSF21, IL1RAP, IL2RA, INPP5K, INSIG2, KCNC2, KCNMB2, LAMA1, LRP6, LUM, LZTS2, MACROH2A2, MAP3K12, MAP3K20, MAPK14, MCMDC2, MYO1A, MYO1B, MYO7A, NABP2, NADSYN1, NDE1, NEUROD6, NID1, NKX2-1, NME7, OR5D14, P2RX5, PACSIN2, PALMD, PDC, PDE6G, PDGFB, PDPR, PIBF1, PIGK, PINK1, PITX2, PLCL1, PLCZ1, POLG2, POLR2D, POLR2F, PRKN, PRKRA, PRMT1, PTPRJ, RALB, RB1, RBM4B, RCSD1, RDH10, RGS1, RIPK2, RIPPLY2, RNF113B, ROR2, RPL35, RRAS2, SAP30, SCN3A, SFPQ, SLC6A4, SMN1, SNCA, SNX8, SRC, STXBP3, SZT2, TACR2, TAF5, TRPM7, UNC93B1, VILL, VPS9D1, WDR6, WFS1, WNT2B, XRCC5, ZC3H10

Column: NIHMS1554664-supplement-Sup_DataSet_6.xlsx-GO_Neuron_ADHD-Unnamed_46
Genes (137): AJUBA, ANK2, ANKRD6, ARHGAP15, ARTN, AXIN1, BBIP1, BCR, BMP7, C14orf39, C9orf72, CASS4, CAV3, CBX4, CCDC88A, CCNA2, CCSER2, CD36, CDC20, CDK5, CELF6, CEP192, CFL2, COL6A1, CPNE3, CRACR2B, CRIPTO, CRK, CXADR, CYBRD1, DKK1, DLG1, DLL1, ERBIN, EZR, FBXO4, FBXW11, FKBP8, GLG1, GLRB, GRK1, GSN, GUK1, HCRTR2, HOXB5, HSP90AA1, HSP90AB1, HTR1A, IFT20, IL10RB, INSR, IQGAP1, ISG20, KAT14, KCNK2, KIRREL3, KNG1, LBX1, LCK, LILRA2, LIN7B, LMO4, LTBP2, LYPLA1, MAVS, MBTPS1, MTOR, MYH11, MYH15, MYH9, MYL1, NCBP1, NCK1, NDST1, NKAIN1, NSF, NTSR1, OGN, OR5D18, PAG1, PAK4, PCDH12, PDS5B, PENK, PER1, PICK1, PIGM, PLEK2, PPM1M, PPP2R3C, PRKAG1, PRKCA, PRPF31, PSAPL1, PTPN14, PTPN23, RAB11FIP2, RAB36, RAP1A, RAPGEF1, RASA1, REEP6, RGS17, RPE65, RPS6, RPS6KA2, RTN2, SALL2, SCNN1A, SCTR, SCYL1, SETD1A, SFRP1, SHOC2, SLC12A8, SLC34A2, SLC52A2, SOX9, SQSTM1, STMN1, STRA6, TAF4, TARBP2, TBX2, TFAP2A, THBS1, TIMM17A, TMED3, TNRC6B, TRPM7, TTLL11, TUBB2A, TXK, UBE2J1, VAV3, VEGFA, WNT1

Column: NIHMS1554664-supplement-Sup_DataSet_6.xlsx-GO_Neuron_ADHD-Unnamed_47
Genes (132): ACTB, ADGRL3, AHI1, AK3, ANXA1, APLP1, APP, ARHGEF7, ARID5B, ASAP3, ASCL1, ATP13A2, ATP6V0B, BAX, BMERB1, BMP4, CAMK2G, CAV3, CCL2, CCP110, CECR2, CEP104, CHMP2B, CHRNA1, CHUK, CLASP1, CLSPN, CNGA1, COL6A2, CTTN, CYLD, DBF4B, DCANP1, DHX38, DYDC2, EEF2, EGLN3, ELOVL4, EP300, EPCAM, EPHA1, ERBB4, FAT1, FGF12, FIGLA, GABRR2, GAPDH, GATAD2A, GBF1, GEMIN6, GFY, GIGYF2, GLI1, GNAQ, GOLGA2, HINFP, HRG, HTR1F, IFIT2, IFNA21, IFT172, IL1RN, ISG15, ITGAV, JAG1, JAK2, KLHL20, MAPKAPK3, MESD, MFGE8, MOB2, MYBPC3, MYO3A, MYO7B, NAGLU, NCF1, NEU4, NFYB, NGF, NKD2, NLRC4, NRIP1, OR9Q1, P2RX7, PAX2, PAX8, PCDH17, PDE4D, PIH1D1, PIK3C3, PNPT1, PRIMPOL, PRKACA, PRKD1, PYURF, RAB5A, RACK1, RASL10A, RFC4, RGS11, RIMKLA, RNF43, RRBP1, SAE1, SDK1, SH3GL2, SHOX2, SIRT5, SLC17A7, SLC8A3, SLIT2, SORBS1, SPAG6, STK3, SUGP1, TACR1, TADA1, TBC1D2, TCOF1, TECTB, TIMM10, TRAF5, TUBB2B, TWIST1, VAV1, VDAC1, VIPAS39, VRK1, WASF2, WNT2, ZFHX3, ZP4

Column: NIHMS1554664-supplement-Sup_DataSet_6.xlsx-GO_Neuron_ADHD-Unnamed_48
Genes (132): ADCY10, AGL, AKAP6, ARHGEF4, ARPC2, ATG12, B4GALT1, BBS7, BMP2, BMPR2, BUD31, C1QL2, CABIN1, CACNA1D, CALM1, CBLC, CD36, CDC6, CEMIP2, CHRM4, CHRNB1, CHTOP, CHUK, CIB1, CINP, COL1A1, COL2A1, COMP, CRIPT, CYTH1, DHODH, DLG1, DLG2, EGFR, EPHA10, EPS15, FIS1, FOXN4, GNAO1, GPM6A, GRM8, GSK3B, HOXA3, HSPB7, IFIH1, IL18BP, ING2, ITCH, JADE1, JPH2, KCNA1, KIF20A, KLHL24, KTN1, LRRC52, LRRK2, MAP1LC3A, MAPK3, MAPRE3, MAPT, MEN1, MGAT2, MIEF1, MTA1, MTMR4, MUL1, MVB12B, MYO1H, MYO3A, NAA11, NAPA, NEUROD4, NHERF1, NOD1, NOTCH1, OR5W2, PAG1, PAK1, PCDHB8, PDC, PEX5, PFAS, PIK3R3, PKD2, PLIN5, PPARG, PPP3CA, PPP6R3, PRKCD, PRKD1, PRKD2, PSMA7, PTEN, RAB11A, RAC1, RAP1GAP, RARB, RFFL, RGS10, RIMS3, RPL11, RPL6, SEH1L, SERPINI2, SHANK3, SIN3B, SMARCB1, SOX9, SPACA3, SPP2, SREBF1, SRPK1, SSX2IP, SYDE2, TEX14, TFRC, TGFBI, TIFAB, TP53, TPCN1, TRAPPC9, TUBGCP4, TULP1, TXNL4B, UBE2T, USP25, VTI1A, WDR12, WNT5A, WRN, ZC3H7B, ZFYVE28
